Paper: PMC11575236
Gene lists read by software from the paper's tables and supplementary files (Rummagene). Names were converted to human gene symbols, whatever the organism studied; row order is not kept.

Column: jvi.00790-24-s0010.docx-0-Protein_Target
Genes (13): BRCA1 DHX15 LIG1 MCM2 MCM3 MCM4 MCM7 MSH2 MSH6 MTA2 PRIM2 RFC1 RPA2
